Source: Rummagene, which extracts columns of genes from supplementary tables. Genes are given as human symbols even where the study used another organism, and not in the table's order.

Genes (16): LIN28A, STAT3, LIN28B, SOX2, CRIPTO, DPPA3, CDH1, KLF4, NANOG, CD9, CDK12, GDF3, MYC, MEST, TERT, REXO1
Column: BMRI2013-861460.pdf-49-KIT

Genes (17): CRIPTO, TERT, CD9, GDF3, STAT3, MEST, UTF1, LIN28A, KLF4, LIN28B, REXO1, SOX2, CDH1, NANOG, DPPA3, CDK12, MYC
Column: BMRI2013-861460.pdf-49-KIT_1

Paper: PMC3600261
